Gene lists read by software from the paper's tables and supplementary files (Rummagene). Names were converted to human gene symbols, whatever the organism studied; row order is not kept.

Genes (47): A2M, BCL2L1, CCND1, CDKN1A, CEBPB, CRK, CSF1R, CSF2RB, CXCL9, EGFR, EPOR, F2, F2R, FAS, FCGR1A, GATA3, IFNAR1, IL10RA, IL20, IL2RA, IL2RG, IL4R, IL6ST, INSR, IRF1, IRF9, JAK1, JAK2, JUN, JUNB, MMP3, MPL, MYC, NFKB1, NOS2, OSM, PDGFRA, PIAS1, PPP2R1A, PRLR, SH2B1, SMAD1, SMAD3, SOCS1, SP1, SRC, USF1
Column: nihms351335.nxml--Gene
Caption: expression of several receptor proteins in the pM treatment group of both cell lines (**Table 1**)  Gene expression changes in pSV- and pMMP-2.siRNA-tretaed 4910 and 5310 cellsTotal RNA was isolated from pSV- and pM-treated 4910 and 5310 cells using TRIzol (Invitrogen) and cDNA was synthesized from 1µg RNA. The cDNA was analyzed with human JAK/STAT signaling pathway RT2 Profiler™ PCR array system using SYBR Green/fluorescein qPCR master mix (SA Biosciences). The resulting gene expression changes in the form of Ct values were analyzed and converted in to fold changes and compared with the web-based software package for PCR array system. The mean fold change in expression levels in pM- and pSV-treatments was obtained from three independent experiments4910 cellsJAK1JAK2EGFRStat2Stat5CSF1RCSF2RBEPORIFNAR1IL10RACRKIL2RGIL4RIL6STINSRMPLPDGFRASH2B1SRCF2F2RIL20HMGAJUNBSP1USF1SMAD1NFKB1GATA3ISGF3GMYCCEBPBCXCL9IRF1FCGR1ANOS2AA2MBCL2L1MMP3CCND1IL2RAOSMSMAD3PIAS1SOCS1FASJUNPPP2R1APRLRCDKN1A

Genes (19): A2M, BCL2L1, CCND1, CDKN1A, CEBPB, CXCL9, FAS, FCGR1A, IL2RA, IRF1, JUN, MMP3, NOS2, OSM, PIAS1, PPP2R1A, PRLR, SMAD3, SOCS1
Column: nihms351335.pdf-1-Gene

Paper: PMC3368064
